Paper: PMC3564743
Source: Rummagene, which extracts columns of genes from supplementary tables. Genes are given as human symbols even where the study used another organism, and not in the table's order.

Column: 1755-1536-5-21.nxml--Gene
Caption: expression data identified 25 genes associated with fibrosis, HSC activation, or HSC housekeeping (Table **1**)  A 30-plex gene expression panel, including five human gene normalization controls and the two human ribosomal (DNA and RNA) controls used in singleplex18S ribosomal DNA28S ribosomal RNAACTBPPIARPL13ATBPUBCACTA2ANXA2ARNT2COL1A1COL3A1COL4A1CPEB1CTGFCTHRC1CXCL2EDN1FOXF1HAMPHSPA1AIGFBP6KRT18LOXL2MRGPRFP311SYPTGFB1TGFB2TIMP1TNFTUBB
Genes (30): ACTA2 ACTB ANXA2 ARNT2 CCN2 COL1A1 COL3A1 COL4A1 CPEB1 CTHRC1 CXCL2 EDN1 FOXF1 HAMP HSPA1A IGFBP6 KRT18 LOXL2 MRGPRF NREP PPIA RPL13A SYP TBP TGFB1 TGFB2 TIMP1 TNF TUBB UBC
